Paper: PMC12374088
Source: Rummagene, which extracts columns of genes from supplementary tables. Genes are given as human symbols even where the study used another organism, and not in the table's order.

Column: JIMD-48-0.nxml-TABLE_1-Gene
Genes (12): HSD17B4 HSD3B7 ACOX2 CYP7A1 AMACR BAAT CYP27A1 AKR1C4 AKR1D1 CYP7B1 ABCD3 SCP2
